Source: Rummagene, which extracts columns of genes from supplementary tables. Genes are given as human symbols even where the study used another organism, and not in the table's order.

Genes (38): IFIT1, MT-CO1, LOX, IRF3, HOPX, CD4, SOX10, AQP4, TREX1, MAG, SIRT2, PTPRC, TCEAL1, TNS3, IRF9, IFITM1, STAT1, NKX2-2, PECAM1, SEC61A1, SOX9, HAVCR2, CD163, MX1, TMEM119, BST2, CD68, NDRG1, STAT3, SPI1, INSM1, EGFR, FOSL2, GFAP, SOX2, VIM, MOG, OLIG2
Column: media-4.xlsx-Summary-Target_Protein
Caption: (cGAS, STING), which can be activated when DNA is released into the cytoplasm (see **Table S3**)

Genes (27): DCX, NDRG1, LOX, PECAM1, GFAP, NKX2-2, SOX2, HOPX, VIM, BANF1, EGFR, SPI1, MT-CO1, SOX10, MAG, IRF3, PTPRC, TMEM119, OLIG2, SIRT2, TNS3, MOG, AQP4, SOX9, FOSL2, TCEAL1, INSM1
Column: media-4.xlsx-Glioma_TMA_Cell-State-Target_Protein
Caption: (cGAS, STING), which can be activated when DNA is released into the cytoplasm (see **Table S3**)

Genes (16): HOPX, IRF3, DCX, EGFR, TMEM119, IFITM1, INSM1, PECAM1, MX1, OLIG2, TREX1, BANF1, SOX2, SOX9, NDRG1, SOX10
Column: media-4.xlsx-Glioma_3D_Confocal-Target_Protein
Caption: (cGAS, STING), which can be activated when DNA is released into the cytoplasm (see **Table S3**)

Genes (18): MX1, EGFR, IFIT1, STAT1, HOPX, TMEM119, FOSL2, SOX10, PECAM1, TNS3, SOX9, SOX2, INSM1, STAT3, TREX1, NDRG1, GFAP, IRF3
Column: media-4.xlsx-Glioma_PDX-Target_Protein
Caption: (cGAS, STING), which can be activated when DNA is released into the cytoplasm (see **Table S3**)

Genes (19): TREX1, IFITM1, STAT3, STAT1, IRF3, BANF1, HAVCR2, CD163, CD68, SPI1, IRF9, CD4, IFIT1, BST2, SOX2, MX1, OLIG2, TMEM119, SOX9
Column: media-4.xlsx-Glioma_TMA_Inflammation-Target_Protein
Caption: (cGAS, STING), which can be activated when DNA is released into the cytoplasm (see **Table S3**)

Paper: PMC10659270
